Gene lists read by software from the paper's tables and supplementary files (Rummagene). Names were converted to human gene symbols, whatever the organism studied; row order is not kept.

Genes (24): ABCD1, APC, ATP7B, BMPR1A, BTD, COL3A1, CYP27A1, GAA, HFE, HNF1A, MEN1, MUTYH, NF2, OTC, PTEN, RB1, RET, RPE65, SMAD4, STK11, TP53, TTR, VHL, WT1
Column: v1.xml-Table_1-Gene

Paper: PMC12318660
